Gene lists read by software from the paper's tables and supplementary files (Rummagene). Names were converted to human gene symbols, whatever the organism studied; row order is not kept.

Genes (12): ALK, BRAF, DPYD, EGFR, ERBB2, ESR1, G6PD, IL2RA, MS4A1, TNFRSF8, TPMT, UGT1A1
Column: v1.xml-Table_1-Pharmacogenomic_biomarker_s

Genes (16): BTG3, CCR5, CFTR, CYP2C19, CYP2C9, CYP2D6, DPYD, G6PD, GBA1, HLA-B, HPRT1, IFNL3, LDLR, NAGS, TPMT, UGT1A1
Column: v1.xml-Table_2-Pharmacogenomic_biomarker_s

Paper: PMC4336568
